Paper: PMC12007670
Source: Rummagene, which extracts columns of genes from supplementary tables. Genes are given as human symbols even where the study used another organism, and not in the table's order.

Column: tvst-14-4-16_s001.docx-3-Gene
Genes (195): LEF1 NRP1 CDH11 TRIM64C FAT3 FHIT INTU PAX5 RALYL BRINP3 KCNB2 TMEM266 ZNF883 NAT2 YTHDF3 MBOAT1 METTL6 MMUT IGFBPL1 SLC25A13 BRINP1 DUSP10 CELF2 TNFRSF19 PTTG1IP RHOBTB1 CPE SLC16A7 RIMBP2 EDN1 PAX6 TAS2R1 ELOVL6 LAMA1 ZNF407 TOM1L1 PPP2R2B STK31 RWDD3 IRS2 TMEM119 NRG3 PREX1 NUP210 IL16 COL6A5 MORC1 TSHZ3 KIF2B DDX18 ANKRD50 ADAMTS5 PTPRR OMA1 CST5 KLF4 ACVR2A DAPK1 PRMT6 CDIN1 GRM5 PDE4D TNS3 PAX3 FSHR BANK1 PLOD2 NCALD CSMD1 TMEM260 PTPRJ P2RY14 EFNA5 SEMA6D MGLL ACTR3 ABCA9 IGFBP7 MRPS21 ADAMTS17 SLC26A7 BPGM CREB5 ATP8A2 AIG1 LRRC63 TTC6 NR5A2 SPCS3 EN2 LSAMP SQOR ACYP2 GRIN2B NOG S1PR1 TRDN MN1 SERPINB5 ASNS MMP16 GSTA3 ASB13 ADAMTS16 OSBP2 PTPRD GFRA2 TBC1D32 GLO1 DLGAP2 SLC22A23 CD109 DDHD1 LINGO2 ZNF507 KLF6 ITGB5 MFSD6 DYNLRB2 STT3B NCS1 NLRC5 SOSTDC1 PKP2 ZNF608 ZFHX4 TM2D1 TAFA2 HHAT ARMC9 MEX3C NR2F1 OTOL1 RFPL4B AGBL1 EFR3A COL26A1 SLC25A2 KCNIP1 HS3ST1 IRF8 GLIS3 GNAI1 GPR39 CHD2 ETV6 MEIS1 FOLH1 STK39 AOPEP RAB11FIP2 CDH20 MAGI2 ITPR1 FANCF MCTP1 BCL11A LRRC4C CASQ1 MCPH1 CPEB2 TRIO TENM3 NUDT4 KCNB1 GNPTAB ANGPT1 DENND1A PCDH10 NTM SLITRK6 TRIM9 ADGB CDH8 PLK2 GABRB3 DLGAP1 PDZD2 NCKAP5 GSDMC NAV3 ROR2 LYZL1 LRFN5 DIAPH1 FCER1A AJAP1 TGFB2 CDH18 UQCRFS1 LEMD1 FAM181B GALR1 CNTN5 FBXO27

Column: tvst-14-4-16_s001.docx-4-Overlapped_genes
Genes (12): RARB CDH18 AIG1 MGLL PDZD2 DPP6 MCPH1 CDH8 LEMD1 ATP8A2 SPIRE1 TAS2R1

Column: tvst-14-4-16_s001.docx-5-Gene
Genes (23): TRIM29 COL2A1 CPAMD8 CERS2 RGL1 FAT3 COL22A1 CRTAP LDB2 SFSWAP BMP3 ODAD2 LAMA2 FSTL5 GRM5 CFAP299 EFEMP2 MAPT DLG5 AXDND1 RDH5 PLXDC2 SS18
